Paper: PMC8233261
Source: Rummagene, which extracts columns of genes from supplementary tables. Genes are given as human symbols even where the study used another organism, and not in the table's order.

Column: 10549_2021_Article_6152.nxml--Gene_Reference_sequences
Caption: of VUS with putative loss-of-function prediction and its patient’s phenotype were listed in Table **3**  List of putative loss-of-function VUS (frameshift deletion, stop gain, start loss, splice site variant)APCBRCA2c.7617 + 2dupTMSH2RECQLRAD51CXRCC2(NM_005431.1)
Genes (5): APC, BRCA2, MSH2, RAD51C, RECQL
